Paper: PMC6919277
Source: Rummagene, which extracts columns of genes from supplementary tables. Genes are given as human symbols even where the study used another organism, and not in the table's order.

Column: v1.xml-Table_1-Gene
Genes (36): WSCD2 ABITRAM EGF SEC14L3 ABCC2 DNAJC7 USHBP1 TMEM79 MINDY2 OPTN KLHDC4 WWTR1 MEPCE FUS SCAND3 NEK1 TBK1 LCP1 TKFC DNAAF11 IRAK3 DUOXA2 SYNE3 IL3 THUMPD3 VWA3B PLAAT5 GRIN3B ZNF679 C6orf89 SOD1 HRCT1 ATRN REG3G CDHR3 KRT74
